Paper: PMC1557810
Source: Rummagene, which extracts columns of genes from supplementary tables. Genes are given as human symbols even where the study used another organism, and not in the table's order.

Column: gkl525.nxml--Gene; gkl525.nxml--Human_Ensembl_ID
Caption: PSSM score >0.88. A list of human targets of duplicated RE1s is shown in **Table 3**  Target genes of duplicated RE1sNo mouse homologue existsENSG00000196164ENSG00000101825ENSG00000185164ENSG00000154608ENSG00000189281ENSG00000182053ENSG00000182111ENSG00000197123ENSG00000163040Mouse homologue has no RE1ENSG00000106078ENSG00000105198ENSG00000006659ENSG00000184330ENSG00000143556ENSG00000196396Mouse homologue has RE1ENSG00000152953ENSG00000007171
Genes (10): CACNA1A, CACNA1G, CACNA1H, CACNA1B, CACNA2D2, CACNG7, CACNB2, CACNA1D, CACNA2D3, CACNG2

Column: gkl525.nxml--Ensembl_ID
Genes (13): S100A7, LGALS13, LGALS14, STK32B, S100A7A, NOS2, ZNF679, MXRA5, ZNF716, COBL, PTPN1, CCDC74A, TRIM49B
